Paper: PMC9922257
Source: Rummagene, which extracts columns of genes from supplementary tables. Genes are given as human symbols even where the study used another organism, and not in the table's order.

Column: 41398_2023_2349_MOESM2_ESM.xlsx-93_Top_SNPs-gene_annotation
Caption: Annotation of the identified 93 top SNPs
Genes (20): UMAD1, VWC2L, RPS6KA5, KIZ, TACC2, ANO10, ARID5B, ADGRL3, UST, MEF2C, ASTN2, PTPN3, SPAG16, C14orf39, HYI, CADPS2, CADM2, DLGAP2, IDNK, SEMA6D
